Paper: PMC9070665
Source: Rummagene, which extracts columns of genes from supplementary tables. Genes are given as human symbols even where the study used another organism, and not in the table's order.

Column: LSA-2021-01346_TableS1.xlsx-Samples_Report_for_Rab40c_in_ce-Unnamed_3
Genes (1450): AAR2 AARS1 ABCD3 ABCE1 ABCF1 ABCF2 ACBD3 ACIN1 ACLY ACOT9 ACSL3 ACTA2 ACTG1 ACTL6A ACTN1 ACTN4 ACTR2 ADAR AFG2A AFG2B AFG3L2 AGAP3 AGK AGL AGO1 AGO2 AGO3 AHCY AIMP1 AIP AKAP1 AKAP8 AKAP8L ALB ALKBH5 ALYREF AMBRA1 AMZ2 ANAPC1 ANAPC7 ANGEL2 ANKRD17 ANKRD28 ANKRD50 ANKRD52 ANKZF1 ANLN ANXA2 ANXA7 AP1M1 AP2A1 AP2B1 AP2M1 AP3B1 AP3D1 APLP2 APOB APOBEC3B APOBEC3F APP AQR ARCN1 ARF4 ARG1 ARGLU1 ARHGAP42 ARHGEF10 ARHGEF2 ARID1A ARL6IP4 ARMCX1 ARMCX3 ASCC1 ASCC2 ASCC3 ASF1A ASF1B ASPH ATAD3A ATAD3B ATP1A1 ATP2A2 ATP5F1A ATP5F1B ATP5F1C ATP5MF ATXN10 ATXN2 ATXN2L AURKA AURKB AXL AZGP1 BAG2 BBX BCKDK BCL7C BMP2K BMS1 BOP1 BRI3BP BRIP1 BTAF1 BTF3 BUB3 BYSL BZW1 C11orf98 C8orf33 CAD CALCOCO2 CALM1 CALML5 CALU CAPN2 CAPRIN1 CAPZA1 CARM1 CASC3 CASP14 CASP7 CAT CAV1 CAVIN1 CAVIN3 CBX3 CC2D1A CCAR1 CCAR2 CCDC124 CCDC47 CCDC80 CCDC86 CCDC9 CCN1 CCT2 CCT3 CCT4 CCT5 CCT6A CCT7 CCT8 CDC16 CDC20 CDC27 CDC40 CDC42 CDC42BPA CDC42BPB CDC5L CDK1 CDKAL1 CDKN2AIP CELF1 CELF2 CENATAC CENPU CEP135 CEP55 CEP85 CFAP20 CFL1 CGAS CGGBP1 CHD4 CHERP CHLSN CHMP4B CHP1 CHTF18 CHTOP CIT CKAP4 CKAP5 CLIC1 CLPB CLPX CLTA CLTC CMAS CMSS1 CMTR1 CNBP CNP COIL COL13A1 COLGALT1 COPA COPB1 COPB2 COPE COPG1 COPG2 CPEB4 CPNE2 CPNE3 CPNE8 CPSF1 CPSF2 CPSF3 CPSF6 CPSF7 CPT1A CRBN CRTAP CSDE1 CSE1L CSNK1A1 CSNK1D CSNK1G3 CSNK2A1 CSNK2A2 CSNK2B CSTF1 CTCF CTNNA1 CTNNB1 CTNND1 CTPS1 CTSD CTTN CUL5 CYFIP1 DAP3 DARS1 DAZAP1 DCAF13 DCD DDB1 DDX1 DDX17 DDX18 DDX20 DDX21 DDX24 DDX27 DDX28 DDX39B DDX3X DDX41 DDX46 DDX47 DDX49 DDX5 DDX50 DDX54 DDX55 DDX6 DECR1 DEK DENR DGKZ DHCR24 DHRS7B DHX15 DHX29 DHX30 DHX36 DHX57 DHX9 DIAPH3 DICER1 DIMT1 DIS3 DIS3L2 DKC1 DLAT DNAJA1 DNAJA2 DNAJA3 DNAJB1 DNAJB11 DNAJB12 DNAJB6 DNAJC10 DNAJC13 DNAJC2 DNAJC21 DNAJC9 DNMBP DNMT1 DOCK10 DOCK7 DOCK9 DPF2 DPM1 DRG1 DSC1 DSG1 DSP DVL2 DYNC1H1 DYNLL1 DZIP3 EBNA1BP2 ECT2 EDC3 EDC4 EED EEF1B2 EEF1E1 EEF1G EEF2 EEFSEC EFTUD2 EHD4 EIF1 EIF1AX EIF2A EIF2AK2 EIF2B1 EIF2B4 EIF2D EIF2S1 EIF2S2 EIF2S3 EIF3A EIF3B EIF3C EIF3D EIF3E EIF3F EIF3G EIF3H EIF3I EIF3K EIF3L EIF3M EIF4A1 EIF4A3 EIF4E EIF4G1 EIF5 EIF5A EIF5B EIF6 ELAVL1 ELOA ELOB ELOC ELP1 ELP3 EMC2 EMG1 ENDOG EPB41L2 EPHA2 EPRS1 ERAL1 ERCC3 ERCC6L ERH ERI1 ERI3 ERLIN2 ERP44 ESF1 ESYT2 ETF1 EWSR1 EXD2 EXOC2 EXOSC1 EXOSC10 EXOSC2 EXOSC3 EXOSC4 EXOSC5 EXOSC6 EXOSC7 EXOSC8 EXOSC9 EXT2 EZR FABP5 FADS2 FAM111A FAM111B FAM120A FAM120C FAM168A FAM32A FARP1 FARP2 FARSA FARSB FASN FASTK FASTKD2 FASTKD5 FBL FBXL6 FBXO21 FHL2 FIP1L1 FLG2 FLII FLNA FLNC FMNL2 FMNL3 FMR1 FNDC3B FRG1 FRMD6 FTSJ1 FTSJ3 FUBP1 FUBP3 FUS FXR1 FXR2 G3BP1 G3BP2 GADD45GIP1 GALC GAPDH GBE1 GBF1 GCN1 GEMIN2 GEMIN4 GEMIN5 GFPT1 GFPT2 GIPC1 GIT1 GIT2 GLUD1 GNAI2 GNL2 GNL3 GNL3L GOLGA2 GPAM GPATCH4 GPN1 GPN3 GRB2 GRN GRPEL1 GRSF1 GRWD1 GTF2B GTF2E1 GTF2E2 GTF2F1 GTF2F2 GTF2H1 GTF2H2C GTF2H3 GTF2H4 GTF2I GTF3C2 GTF3C3 GTF3C4 GTF3C5 GTPBP1 GTPBP10 GTPBP2 GTPBP4 GYG1 GYS1 H1-10 H1-4 H2AC4 H2BC3 H2BC5 H4C1 HACD3 HADHA HADHB HBB HBS1L HDAC2 HDLBP HECTD1 HELLS HELZ2 HERC2 HERC5 HEXIM1 HGFAC HLA-A HLA-C HLTF HMGA1 HMGB1 HMGB2 HMGB3 HMMR HNRNPA0 HNRNPA1 HNRNPA2B1 HNRNPA3 HNRNPAB HNRNPC HNRNPD HNRNPDL HNRNPF HNRNPH1 HNRNPH2 HNRNPH3 HNRNPK HNRNPL HNRNPLL HNRNPM HNRNPR HNRNPU HNRNPUL1 HNRNPUL2 HRNR HSD17B10 HSD17B11 HSD17B12 HSP90AA1 HSP90AB1 HSPA1A HSPA4 HSPA4L HSPA5 HSPA8 HSPA9 HSPB1 HSPBP1 HSPD1 HSPH1 HUWE1 IARS1 IFI16 IFIT1 IFIT3 IFIT5 IGF2BP2 IGF2BP3 IK ILF2 ILF3 ILK IMPDH2 INPP5K IPO5 IPO7 IPO9 IQGAP1 IQGAP3 IQSEC1 ISY1 ITCH ITM2B ITM2C JAK1 JUP KARS1 KCTD14 KCTD5 KCTD6 KEAP1 KHDRBS1 KHDRBS3 KHSRP KIF11 KIF14 KIF18A KIF1C KIF23 KIF2A KIF2C KIFC1 KLF16 KLHL12 KNSTRN KPLCE KPNA1 KPNA2 KPNA3 KPNB1 KPRP KRI1 KRR1 KRT1 KRT10 KRT13 KRT14 KRT16 KRT17 KRT2 KRT4 KRT5 KRT6A KRT6B KRT77 KRT78 KRT8 KRT80 KRT83 KRT9 KTN1 LACTB LAMB2 LANCL1 LANCL2 LARP1 LARP1B LARP4 LARP7 LARS1 LBR LDB1 LDHA LGALS1 LGALS3BP LLGL1 LMNA LMNB1 LMNB2 LOXL2 LRPPRC LRRC47 LRRC59 LRRC8A LRRFIP1 LSM1 LSM14A LSM14B LSM2 LSM3 LSM4 LSM6 LSM7 LTV1 LUC7L LUC7L2 LUC7L3 LYAR MADD MAGEB2 MAGED2 MAGOH MAGT1 MAN2A1 MAP1B MAP1S MAP4 MAP4K4 MAP7D1 MARF1 MAT2A MATR3 MBNL1 MCAT MCM3 MCM5 MCMBP ME2 MELK MEPCE METAP2 METTL13 METTL16 METTL17 MEX3D MICU1 MICU2 MITD1 MKI67 MKRN2 MMP14 MMS19 MOCS2 MORF4L1 MORF4L2 MOV10 MRGBP MRM1 MRM3 MRPL1 MRPL11 MRPL12 MRPL13 MRPL14 MRPL15 MRPL17 MRPL19 MRPL2 MRPL20 MRPL21 MRPL22 MRPL23 MRPL24 MRPL28 MRPL3 MRPL30 MRPL38 MRPL39 MRPL4 MRPL41 MRPL43 MRPL44 MRPL45 MRPL46 MRPL47 MRPL48 MRPL49 MRPL50 MRPL54 MRPL9 MRPS10 MRPS15 MRPS16 MRPS17 MRPS18B MRPS2 MRPS22 MRPS23 MRPS24 MRPS25 MRPS26 MRPS27 MRPS28 MRPS31 MRPS33 MRPS34 MRPS35 MRPS5 MRPS6 MRPS7 MRPS9 MRTO4 MSH2 MSH6 MSI2 MSN MTCH2 MTDH MTERF3 MTG2 MTHFD1 MTHFD1L MTPAP MTREX MVP MYBBP1A MYCBP2 MYEF2 MYH9 MYL6 MYO1B MYO1C MYO1E MYO5A MYOF NAA10 NAA15 NACA NAF1 NAMPT NAP1L1 NARS1 NAT10 NCAPD2 NCAPD3 NCAPG NCAPG2 NCAPH NCBP1 NCBP3 NCKAP1 NCOA5 NDUFA13 NDUFA9 NEDD4L NEK4 NELFE NEMF NFIB NFIC NFXL1 NGRN NHP2 NIFK NKRF NMD3 NMNAT1 NMT1 NOA1 NOB1 NONO NOP2 NOP56 NOP58 NPM1 NSD2 NSUN2 NSUN4 NSUN5 NUCLEOLIN NUDC NUDT16L1 NUDT21 NUFIP2 NUP155 NUP93 NXF1 OASL OBSL1 OGFR OGT OPA1 OSBPL3 OTUD4 OXA1L PA2G4 PABPC1 PABPC4 PABPN1 PAIP1 PALLD PARD6B PARG PARP1 PARP12 PARP4 PARS2 PATL1 PCBD2 PCBP1 PCBP2 PCMT1 PCNA PDCD4 PDCD6IP PDIA6 PDP1 PDS5B PEG10 PES1 PFDN2 PFKL PFKP PGAM5 PHAX PHF5A PHF6 PHLDA1 PIP PIP5K1A PKM PKN1 PKN2 PKP1 PKP2 PLAU PLEC PLEKHA5 PLK1 PLOD1 PLOD3 PLRG1 PNMA2 PNN PNO1 PNPLA6 PNPT1 POFUT2 POGK POLD1 POLE POLR1A POLR1B POLR1C POLR1D POLR1E POLR1G POLR2A POLR2B POLR2C POLR2D POLR2E POLR2G POLR2H POLR2I POLR2J POLR2M POLR3A POLRMT POP1 PPIA PPIB PPIH PPIL4 PPM1G PPP1CB PPP2CA PPP2R1A PPP2R2A PPP3CA PPP6C PPP6R1 PPP6R2 PPP6R3 PRADC1 PRC1 PRDX1 PRDX2 PRDX3 PRDX6 PRIM2 PRKCI PRKDC PRKRA PRMT1 PRMT5 PRMT6 PRPF19 PRPF3 PRPF31 PRPF38B PRPF39 PRPF4 PRPF40A PRPF6 PRPF8 PRPS1 PRR11 PRRC2A PRRC2C PRSS23 PSIP1 PSMA3 PSMA4 PSMA5 PSMA7 PSMC2 PSMD2 PSME3 PSPC1 PTBP1 PTBP2 PTBP3 PTCD1 PTCD3 PTDSS1 PTK2 PTPMT1 PTPN14 PTRH1 PUF60 PUM1 PUM2 PURA PURB PUS7 PUS7L PUSL1 PXDN PYCR1 PYCR2 PYCR3 PYM1 QKI R3HDM1 RAB10 RAB3GAP2 RAB40C RACGAP1 RACK1 RAD21 RAE1 RAF1 RALY RAN RARS1 RBBP4 RBFOX2 RBM12 RBM14 RBM17 RBM24 RBM25 RBM26 RBM27 RBM28 RBM3 RBM39 RBM4 RBM42 RBM5 RBM8A RBMS1 RBMS2 RBMS3 RBMX2 RBPJ RC3H1 RCBTB1 RCC1L RCC2 RCHY1 RCN2 RDX RECQL RECQL5 RER1 RFC1 RFC2 RFC3 RFC4 RFC5 RIOK1 RIOK2 RIOX2 RNF114 RNF138 RNF214 RNF7 RNGTT RNH1 RNMT RNPS1 RO60 RPA1 RPA2 RPA3 RPAP2 RPAP3 RPL10 RPL10A RPL11 RPL12 RPL13 RPL13A RPL14 RPL15 RPL17 RPL18 RPL18A RPL19 RPL21 RPL22 RPL22L1 RPL23 RPL23A RPL24 RPL26 RPL26L1 RPL27 RPL27A RPL28 RPL29 RPL3 RPL30 RPL31 RPL32 RPL34 RPL35 RPL35A RPL36 RPL36AL RPL37A RPL38 RPL4 RPL5 RPL6 RPL7 RPL7A RPL7L1 RPL8 RPL9 RPLP0 RPLP1 RPLP2 RPN1 RPN2 RPS10 RPS11 RPS12 RPS13 RPS14 RPS15 RPS15A RPS16 RPS17 RPS18 RPS19 RPS2 RPS20 RPS21 RPS23 RPS24 RPS25 RPS26 RPS27 RPS27A RPS28 RPS3 RPS3A RPS4X RPS5 RPS6 RPS7 RPS8 RPS9 RPSA RPUSD3 RPUSD4 RRBP1 RRM1 RRP1 RRP12 RRP1B RSBN1 RSBN1L RSL1D1 RSRC2 RTCA RTCB RTRAF RUVBL1 RUVBL2 RWDD4 S100A13 S100A16 S100A8 S100A9 SAFB2 SAMHD1 SAP18 SARS2 SART1 SART3 SBF1 SBNO1 SDC1 SDCBP SDHA SEC13 SEC23A SEC23B SEC23IP SEC24A SEC24B SEC24C SEC24D SEC61A1 SECISBP2L SEMA3C SERBP1 SERPINB12 SERPINE1 SETMAR SETX SF1 SF3A1 SF3A3 SF3B1 SF3B2 SF3B3 SFPQ SFXN1 SFXN2 SFXN3 SGPL1 SH3BP4 SH3GL1 SIN3A SKP1 SLC16A3 SLC1A5 SLC25A1 SLC25A10 SLC25A11 SLC25A12 SLC25A13 SLC25A19 SLC25A22 SLC25A24 SLC25A3 SLC25A4 SLC25A5 SLC25A6 SLC2A1 SLC3A2 SLC7A5 SLIRP SLK SLX9 SMAD3 SMAD5 SMARCA2 SMARCA4 SMARCA5 SMARCB1 SMARCC1 SMARCC2 SMARCD1 SMARCD2 SMARCE1 SMC1A SMC2 SMC3 SMC4 SMC5 SMC6 SMN1 SMNDC1 SMU1 SMURF2 SND1 SNRNP200 SNRNP70 SNRPA SNRPA1 SNRPB SNRPB2 SNRPC SNRPD1 SNRPD2 SNRPD3 SNRPE SNRPF SNTB2 SNU13 SNX9 SON SPAG5 SPATS2L SPRR1B SPTLC1 SQOR SQSTM1 SRBD1 SREK1 SRGAP1 SRGN SRI SRP14 SRP68 SRP72 SRP9 SRPK1 SRPK2 SRPRA SRPRB SRRM1 SRRT SRSF1 SRSF10 SRSF11 SRSF2 SRSF3 SRSF5 SRSF6 SRSF7 SRSF9 SS18 SSB SSBP1 SSR1 SSRP1 STAU1 STAU2 STIP1 STK10 STRAP SUB1 SUFU SUPT16H SUPT5H SUPT6H SUPV3L1 SYNCRIP SZRD1 TAF15 TAOK1 TAOK2 TAOK3 TARBP2 TARDBP TAX1BP1 TBC1D10B TBC1D2 TBL2 TCAF1 TCERG1 TCOF1 TCP1 TDRD3 TECR TEFM TEP1 TERF2 TFAM TFB1M TFB2M TFG TFIP11 TFRC TGFBR3 TGM3 THEM6 THOC1 THOC2 THUMPD3 TIA1 TIAL1 TIMM23B TIMM44 TIMM50 TIMP3 TJP1 TMCO1 TMEM165 TMEM33 TMPO TNPO1 TNRC6A TNRC6B TNRC6C TOE1 TOMM22 TOMM70 TOP1 TOP2A TOP2B TOP3B TP53 TPP2 TRA2A TRAM1 TRIM21 TRIM25 TRIM26 TRIM28 TRIM56 TRIP12 TRIP4 TRIP6 TRMT10C TRMT112 TRMT1L TRMT2A TRMT6 TRNAU1AP TRUB2 TSEN34 TSLIG2 TSLIG3A TSLIG3B TSLIG3C TSN TSNAX TSR1 TUBA1B TUBA4A TUBB TUBB3 TUBB4B TUBB6 TUBG1 TUBGCP3 TUFM TUT7 TWNK TXLNA TXN U2AF1 U2AF2 U2SURP UBAP2 UBAP2L UBASH3B UBR5 UBTF UCK2 UGGT1 UHRF1 UPF1 UPF2 UPF3B UQCRC2 USP10 USP15 USP16 USP40 USP46 USP7 USP9X UTP4 UTRN VCP VIM VIPAS39 VPS13B VPS33B VRK1 VRK2 WARS2 WBP11 WDCP WDR11 WDR12 WDR20 WDR3 WDR33 WDR48 WDR5 WDR6 WDR62 WDR74 WDR76 WRN WRNIP1 XAB2 XPOT XRCC5 XRCC6 XRN1 XRN2 YARS2 YBX1 YBX3 YIPF5 YLPM1 YME1L1 YTHDC2 YTHDF1 YTHDF2 YTHDF3 YWHAB YWHAE YWHAQ YWHAZ ZC3H15 ZC3H4 ZC3H7A ZC3H7B ZC3HAV1 ZCCHC3 ZCCHC4 ZCCHC8 ZFP36L1 ZFR ZNF207 ZNF277 ZNF346 ZNF787 ZNFX1 ZNHIT6 ZNRD2
